Gene lists read by software from the paper's tables and supplementary files (Rummagene). Names were converted to human gene symbols, whatever the organism studied; row order is not kept.

Genes (15): PCSK9, MIA3, SCARB1, MAP1S, STAG1, GPSM1, LIPA, COL4A1, WWP2, CELSR2, LPA, ATXN2, FES, PHACTR1, NOS3
Column: medi-103-e40252-s001.docx-0-Gene

Genes (13): KCNN3, SSPN, PFDN1, PKD2L2, TTN, PITX2, RHBDL2, CAV1, SYNE2, TBX5, SH3PXD2A, ZFHX3, CAND2
Column: medi-103-e40252-s001.docx-1-Gene

Paper: PMC11537587
